Gene lists read by software from the paper's tables and supplementary files (Rummagene). Names were converted to human gene symbols, whatever the organism studied; row order is not kept.

Genes (1458): KLF6, DHX58, ANKFY1, FCGRT, PTBP2, C5AR2, ZNF592, ADD1, CCL4L1, SAMD9, EXT1, SBF2, ERO1B, GGT6, OXGR1, GPR42, SMPDL3B, NSD1, ZFAND4, KAT6B, WWC2, CD93, GPC6, DOCK11, ZNF26, OGA, NFAT5, DES, RHOBTB1, ZBED6, HECA, FLNC, GABRE, PARVA, EMP2, TTLL3, PDZD8, KRT15, MATN2, IGFBP2, EMP3, IFIT1, PCDHB5, STK36, DICER1, RBP4, HERC5, GPR183, SZT2, RBMS3, TINAGL1, ZNF300, MARK2, CHIC1, ADRB1, VARS1, TAF1B, SETD2, ELF4, GPATCH8, CXADR, GSDMC, CMPK2, ZNF185, ITGB6, SMG7, FHDC1, GYS1, AP1B1, AGAP1, FUT2, CELF2, LRP1, ARNT, THBS3, STAT3, OSMR, CXCL12, STRN4, RBM44, LARP1, ADAMTS9, SPATA25, TAF1, TUT7, RETN, CSAD, AGAP9, LIMD1, R3HDM2, PHF14, CCL3, ZNF337, MAPK8IP3, SPRY3, LPCAT1, MYBPC3, IKBKB, CLASRP, HECTD2, BAZ2B, KLF7, GJA1, AHR, MTHFD1L, YJU2B, TUSC3, ADCY6, STON2, PTPRH, TRIM38, TFPI2, PTGFRN, GATAD2B, CRY2, SRA1, TRH, PRR15L, COLGALT2, SRGAP2, PLIN2, TSC22D3, BACH1, NFIL3, AMOTL1, SH3BGRL2, RUNX1, DOCK5, HKDC1, MAP3K8, EGLN3, APOA1, EGR3, TLN1, COL18A1, ARHGAP21, RNF141, DOC2B, SDC3, TRIOBP, VASN, SFN, ZNF331, MTCL2, PDE1B, TBL2, SLC25A37, VCAM1, TRMT10B, RPS6KC1, RALGAPA2, TRIM29, TCOF1, EFNA5, ATXN7L1, RFX2, FAM3B, MEST, ATF7IP, HOXB4, ITGB4, TATDN2, SPIN1, IGSF9, FRAS1, TMEM106A, SIPA1L2, TGM1, MTA2, AOPEP, ATP11A, SATB1, MRO, CRYAB, MFAP4, ATF7, KIFC3, ZMYM2, CARD10, IFIT2, NTN4, RAPGEF2, GPX8, ITIH5, SLC16A7, CDH11, SLC11A1, COL8A1, CPXM1, HCFC1, GFRA2, PODN, HOXA5, CALD1, CPEB3, TRIB1, TNRC18, RIGI, UBE2R2, SMARCA4, EHMT1, C11orf96, ITSN1, DNMT3A, EGFL6, LYVE1, C17orf107, WDR70, TEAD1, SLC6A8, NMNAT2, NNMT, CAPN13, SIGLEC14, UPK1B, ADIRF, SENP7, ZC3H4, NLRP3, ITGB8, FFAR3, ABI3BP, MED26, MS4A4E, KANK2, MYBBP1A, SLC2A5, NDST2, SNAI2, KLK8, ANXA3, NCKAP5, TAMALIN, SACK1A, MGP, DDR1, RREB1, METRNL, DHX33, THSD4, REC8, RHOBTB3, DNAI7, KRT6A, PKHD1L1, PLIN5, DNAH17, CEACAM6, SLC46A1, ETV3L, PTPN2, NPIPB4, IFI44, ERV3-1, ATXN7, ZNF212, JUNB, TM4SF1, MAST4, ADRB2, MORC2, DOCK2, CPA4, TNKS, ANGPTL4, FAM110C, NFIB, ZNF746, VAV2, MSH5, AGAP6, POLE, ARHGAP27, MARCHF6, BTG2, IL10, PALLD, ABI3, KAT7, ELMO1, TTC31, CLEC16A, PDP1, OAS3, ANKRD10, CHML, PCNT, RRBP1, TASL, PRG4, LEMD1, TMEM98, TENT4A, COTL1, BMP2K, GTF3C1, SCEL, DDX3X, CCDC186, RNF31, GALNT10, KCNK1, USP36, CDCP1, HBEGF, PCOLCE2, ROR2, UPK3B, HHIPL2, CCDC57, DAB2IP, SLC9A8, FBLN2, CCL3L3, PLAC8, PLXNB1, CORO7, LRIG3, LRRC1, CCL4L2, NUP214, SNAPC4, DIS3L2, PER1, LDHA, NR2F2, KRT17, ARRDC3, ZNF292, CD55, OSR2, FUT8, SRSF6, SON, HES1, AAK1, BCO2, EFNB2, WNT5A, DYSF, ITGA9, PCDHB13, SLC8A1, ISG15, NAMPT, PTGS2, GRHL3, NR2F1, SMOC2, YWHAH, NUP62, HP, CUEDC1, PRMT2IP, F2RL1, PRSS8, MLXIP, HMOX1, SCRIB, S100Z, ANXA8L1, CD5L, RPGR, NYNRIN, TNFSF18, HSPB8, ILF3, TP53BP1, YAP1, LAMC2, NT5DC3, SORL1, MYZAP, PI4KB, PROM2, PAPPA, IMPA2, ABI2, TIMD4, OTUD1, CCN2, SRCAP, ADGRL2, PRKRIP1, C19orf33, SHE, HDAC7, ERICH1, NTN1, JMY, ASS1, MYO7A, MBTD1, SUSD2, LYPD1, LARP6, COL1A2, PAQR7, IL19, RNASET2, ETS2, SCAPER, TET3, SCARA3, KCNC3, RESF1, DSC3, TRAF5, PDZK1IP1, SMIM22, PLEKHG2, SBSN, CRAMP1, FBN1, MAN1C1, EFNA1, CFAP210, FGFR3, HAUS7, CP, C11orf52, PCDHGB7, PCNX3, YLPM1, LAMA5, KLF10, KDM4C, KLK7, PDK1, CAV1, SMARCA1, SRGN, RNF213, MAFB, VGLL1, IGF2BP2, FKBP10, HELB, ATAD3C, TLE4, ZNF655, EFEMP1, SNX18, RCVRN, PGA3, RC3H1, SRSF5, ARL4C, DRC10, PROSER2, TRIM25, BRD3, RB1, SUCO, EHBP1, ADAMTS2, TMTC2, ACADVL, MX2, BRWD3, NSD3, PRRC2B, HEG1, TCIM, TTC21B, BAZ1A, WSB1, FOXJ1, PLTP, NCOA3, TMEM125, SLC15A2, EZR, EPPK1, CTNND1, PHC2, SH3TC1, PKN2, MEF2D, OLFML2B, LRATD2, HAND2, BRD4, RARB, ATP2B1, SLC24A4, VTCN1, ERBB3, RBM33, FN1, MUC1, DUSP1, DENND3, CEMIP2, CAV2, FAM133B, KRT19, CDR2L, ASAP2, MAML3, LRRC2, PLEC, SSBP2, MISP, FSTL1, TRAPPC9, PNRC1, EYA2, DUS3L, AMOT, DSE, DDX51, MACF1, SCNN1A, ABL1, SPARCL1, HDX, LAMB1, NCOA2, KDM6A, MALL, ARHGAP26, B3GNT3, PER2, KRT80, BRD10, RPH3AL, TMCO6, SNAI1, MFAP2, SHROOM3, CCDC8, GAB2, DACH1, XXYLT1, ETV5, ADAMTS1, FOLR2, AQP1, TBC1D3C, PRR5-ARHGAP8, SULF2, PRRC2C, C1QTNF1, EDNRB, KLF4, KRAS, APBB1IP, CYP4B1, KRT5, ACKR3, EMX2, ZNF333, ZNF483, LRRC37A3, KLK9, SUSD1, SYNJ1, TPCN1, CLSTN1, F13A1, RBPJ, TES, HYOU1, TGFB3, GNG12, PLA2G2A, LAMA4, STK38, RRAD, NFKBIZ, PGA5, SPEN, LRRK1, SLC44A4, PLXNA2, MXD1, ATAD2B, CDH3, POU2F3, SLC22A23, AKAP13, CSPP1, SPATA6, SIN3A, INPP4B, CD2AP, C3orf62, YY1AP1, BCL7B, FBLN1, ZNF160, LRG1, WFDC2, RNF135, CFB, RGL2, RAPGEF6, TEKT2, FOSL2, CASP10, XKR6, GATA6, ARL4A, IBSP, ZNF33B, SKIL, TET2, ZSWIM8, CFH, DCAF15, GRHL2, TOE1, PHF11, GMDS, SLC38A10, AHCTF1, P4HA1, SPIDR, FMNL2, CEBPD, ZNF395, ASH1L, GPRC5B, OTUD3, TAGLN, CCDC89, HELZ2, ANKHD1, C6orf132, FAM20A, ESPN, STAB1, RUBCNL, KMT5B, TGIF1, TRIM14, PTPRU, NHERF2, IGLON5, SAA1, COL5A1, KLK10, TTPAL, KRT6B, THBD, CHD1, ST6GALNAC1, UBR4, KIAA1671, SMC1A, CH25H, AGO2, C4A, PTTG1IP, DLG5, ANKHD1-EIF4EBP3, PBX1, RERE, CSF1R, BRF1, OCLN, LGMN, ALS2CL, HSPA2, RNF216, NR4A1, BOP1, THBS1, MTMR3, DEF6, PTPN13, LRP5, RBM4, INTS3, FBXO11, ZNF217, LMO2, MPZL2, PLAT, ERRFI1, HRH2, CNPY3, GTPBP1, MYO5B, APBB3, MED14, ARHGAP29, ID1, H3-3B, MAPK8IP1, TCEA3, MT1M, EHD2, KAT6A, UACA, SAT1, H3-5, PALMD, HECTD4, POGZ, PARP9, CDH1, GCNT1, NRIP1, HIVEP2, KCNMB4, TPPP, CLDN16, DDX21, OASL, RAPGEFL1, CNOT4, NCOA6, FBXO42, PRKCE, LAMB2, TRAM2, LOXL1, PTPRJ, ATP13A1, TASOR2, ZNF783, HIVEP3, RBM10, ARHGAP45, CCN1, IER2, SELENBP1, DTX3L, STK38L, CABLES1, VCAN, AEBP2, TPPP3, SIN3B, CDH6, ARMC2, CD248, CD163L1, PLA2G2C, GAS1, BRD8, RARRES2, ILDR1, FGF13, GAL3ST4, FHAD1, PLSCR4, CHD7, ACP3, ZFP36, C4B, FOXO3, XRN1, SSH2, BACE2, TTBK2, DOK7, SMARCC1, ANXA8, FMN1, THY1, IRAG1, PTK2, PKP2, LCN2, UTRN, ANGPTL2, ATP6V1B1, FOSB, PXDN, STK11, CGN, CD28, LUM, EGR1, DLG4, BTBD19, TMEM26, ZNF587B, CD163, CAPN3, LIMCH1, EPC2, ODF2, UBE3A, CLDN4, AREG, B3GNT7, PKP3, COL1A1, ELF1, NKTR, NCOA1, TLR1, NXN, PLEKHH1, RSAD2, LDLRAD3, PTPRS, TRIM8, PCYOX1L, MX1, TEC, NFIA, TNFAIP3, ZNF394, HGS, ABCA1, PLOD2, HIC1, BMP4, DIDO1, TRRAP, TP53, FOS, GPR75, NR4A2, FUT3, CTSL, SMURF1, TUFT1, TRPM4, VEGFA, BTG1, CRACR2A, ZNF704, SULF1, CLIC5, SLC7A2, ZNF587, CFI, TMT1A, ZFC3H1, HOXB7, SOWAHB, S100A14, MYRF, TTN, CCDC170, NR6A1, TMEM51, CEP164, CRACDL, ZNF142, ITIH4, ZSWIM6, APPL2, RAB3IL1, MSLN, CCL20, UBE2O, ARHGEF16, VAV3, ARID1A, ZNF660, ELL, DCAF16, VWA1, CCN4, CDC42EP4, ITPKC, MARCO, C1GALT1, ANKS1A, SFSWAP, INO80, FAM193A, ENAH, PGBD1, PIGL, NID2, MCL1, CFAP96, AKAP8, PRUNE2, SESTD1, CCL3L1, CREBBP, LRRC37A, POFUT2, ATP10A, KRT23, ZNF503, F5, CALML4, ZBTB47, WNT2B, CNN3, LDLRAD4, IRF7, ZXDC, DENND1A, HOXB6, QSOX2, FNBP4, MYLIP, NR2C2, SCAF8, PLCB1, AP2A2, COL27A1, BCOR, EPHA2, WDR46, ELF3, OLR1, RCN3, ZFP36L1, SIK1, CDK12, CCDC141, CMTR1, DHODH, ZBTB20, NFIX, HSPA1B, FBLN5, LAMA3, PFKFB3, TSC2, CSRNP1, MYH14, CEACAM1, PARD3B, RNASE3, DHRS3, GPRC5C, RAPH1, RAB25, ANK3, SMAP2, DGKD, KMT2D, BCLAF3, THEMIS2, SAA2, SP110, TRPC6, PWP2, DYNC1H1, COL5A2, FOXC1, MACC1, REV1, PIGM, ZNF33A, ARHGAP8, TLE3, RUBCN, S100A12, TECPR1, EVPL, LRRN4, LMO7, TOB2, DYRK1A, ZBTB10, SLC37A3, NECTIN3, DNMBP, EP400, NF1, EIF2AK2, ATXN2, CHMP1B, HK1, NISCH, DSG2, GARRE1, LRRC70, MEIS1, ID4, FAM117B, RPS6KA4, ACKR2, PGA4, KLF3, PHF8, TSPAN13, GMEB1, NEURL2, ARF6, AIG1, CDH2, DIP2B, HS3ST1, NUAK1, GOLGA4, ARHGEF40, MAML1, ADM, NPIPB5, BRAF, KMT2E, PDIA5, NXF1, BCL6, TSHZ3, GPR65, C4BPB, TIMP1, CCL4, ST8SIA4, CPT1A, KLK11, ZNF70, TRNP1, ARID4B, GZF1, DHDH, YES1, EPGN, GTF2IRD2, IER3, SETD5, KLF2, CD1D, ALDH1A3, CPZ, CADM3, DDX60, SLC9A9, THBS2, ARHGAP32, LYPD2, KRT8, NHSL1, IGFBP3, KDM4B, PRPH, ARID2, SMARCC2, CCDC17, ZEB2, PPRC1, DIP2A, KRT18, ANKRD11, SMAD3, MXRA8, PLPP2, REL, ZNF852, PRDM1, DHX34, RNF149, SEZ6L, NEO1, SORCS2, SH3BP4, TBC1D3G, STK10, CREB5, CHD2, ATOH8, NAV1, FFAR2, PPL, KLF11, RGL1, NFKBIA, GON4L, ANKRD44, SLC25A19, CHCHD7, PELI1, FBXO17, GALNT3, ZNF326, CORO7-PAM16, FHIP1B, DNAJB1, L3MBTL1, SDE2, FZD5, LY6G5B, SYT7, LIPN, AXL, SMCHD1, AGAP4, HELZ, ZNF462, PTK7, ATG2A, MEDAG, AADAC, EP300, ZNF785, ZFAT, MED13L, FGD2, FMOD, RHPN2, ABHD11, SYNE3, PPP1R15A, TRIM56, MEF2C, TMEM131, MED12L, C1orf162, MED12, PPIP5K1, ARL4D, OAS1, TEP1, MIDN, TMEM88, COL3A1, WT1, PIK3R1, MDFI, EBLN2, WIPF2, P2RY12, LOXL2, DGCR8, MDM4, DISC1, NPIPB8, CEMIP, UIMC1, BNIP3, IFI44L, KIAA1958, GNB2, EPHB4, KLK5, NEK3, PHLDB2, CYTIP, FOXRED2, SOX9, PRSS23, EPHB3, TNRC6A, KDM2A, NEDD4, PCDH12, MIDEAS, KMT2A, EREG, HPR, DNAJC22, PPP1R15B, NUDT3, HSPA1A, ANKH, FOXJ3, DENND4B, H2AC25, MUC4, PLEKHM1, YEATS2, KRT16, KANSL1, RBKS, HTR7, STK17B, SHROOM1, FBN2, DNAAF1, TSPAN1, JMJD1C, ADSS1, PTPN14, SNCG, LCA5, RSPH1, KRT7, IFRD1, EPCAM, EFNB1, UBXN10, MLXIPL, CCDC33, PALM, DNAH1, EML1, WDFY3, MSS51, SFPQ, KDM5C, JUN, YPEL2, LTBP2, FOXJ2, CRB2, CRIP2, SLPI, CLEC10A, RCAN2, CDC14A, EIF4G3, RARA, ERC1, PDK4, CNN1, KIRREL1, GPRC5A, DKK3, JDP2, NUMA1, GRB7, ASGR2, PIKFYVE, TMPRSS4, IL1RAP, SH3D19, PTGIS, SPTLC2, OAS2, ADNP, SPNS2, IBA57, IRS2, CBX1, NPFFR1, CEACAM19, ARID1B, CASZ1, RHOB, SBSPON, AMOTL2, ZNF276, TUT4, ZNF335, PDE2A, PLK3, MXRA5, BPTF, B3GALNT1, WWC1, IFNAR2, DOCK8, PPFIA4, C1orf116, SLC4A3, AGFG1, HAS1, ZNF609, CHD6, CLDN1, HERC6, CSNK1E, CUX1, GJB3, DYNC2H1, SLC34A2, MDK, ANTXR1, SULT1B1, CDON, MAL2, EMB, SSBP4, PDLIM3, MTMR11, TRIM58, VTN, HSPG2, COLEC12, RGL3, EPB41L5, PGBD3, MUC16, TCAF2, SMG1, TNRC6B, TNS1, SH2D4A, FCGBP, TSPAN14, RUFY3, DCN, NRBP2, PRR5L, KMT2C, MYC, PPP2R5B, BNC1, PRPF40B, MERTK, RSKR, ZC3H12D, SLC2A10, USP42, TBC1D22A, TRIM17, DVL3, BTBD9, IGFBP6, DCHS1, TBC1D3H, UBE2H, POSTN, NET1, RNASE1, KATNIP, EPB41L2, DEFB1, RECQL5, CHSY1, SLC12A9, RGMA, ESRP1, KDM5A, RBM6, TMEM154, ZNF44, PATJ, PAN3, PHACTR1, GAB3, PTGER2, SAMD4B, TAF1L, GADD45B, EGFR, PLK2, BCAM, KCNK15, RGS2, CCNL1, DMKN, RIN2, AGAP5, ZNF445, SRRM1, USP4, KLK6, ADAMTS17, RIMKLB, AGR2, GTF2IRD2B, SIGLEC11, ARHGAP23, MAP3K1, SLC40A1, KDM3B, YBX3, CUL9, FGFR2, ZZEF1, GABPB2, CTBP2, MAPK7, EPS15, LOX, KCNJ14, ARHGAP1, TTC17, PAPSS2, PFAS, PRKCSH, ZNF532, SVEP1, TNFRSF11B, PHYKPL, RASA2, HUWE1, BRD1, ZFHX3, BBX, ARSI, SEC16A, NAT10, MTSS1, CFP, DSC2, ZNF496, DNM1, RAP1GAP2, ZNF516, NFIC, KIAA1614, WDFY2, ERMN, CCR2, WNK1, XCR1, L1CAM, HSP90B1, DDIT4, DDX5, ADAR, GARIN1A, ASXL1, ADD3, CDC50B, FOXQ1, STAT2, PROSER3, SAMD12, ADAP2, EPHB2, SRRM2, CEP72, CCDC80, LRRC8E, USP18, CENATAC, UNC5B, EPB41L3, CALB2, SCAF4, ARID5B, IFIT3, PHACTR4, CABIN1, KMT2B, OSR1, CLDN3, CD14, BAIAP2L1, LRRC37A2, RTTN, STON1, IFI27, SYN1, MAT2A, KDM1B, COL4A2, TRIM11, SDCBP2, MATCAP1, CDK13, LRRTM1, PCDH7, FOXP1, VSIG4, NOS3, IGF2, HOOK2, TSPOAP1, TFAP2C, ADAT2, SOX17, OSGEP, PRR15, NPAS2, ENG, TLNRD1, TPM1, CATSPER2, TSPYL4, RTEL1, LRRC4, TBC1D14, PGS1, PARD3, INHBB, ATXN1L, GANC, ADORA3
Column: oncotarget-06-13416-s002.xls-Table_S5-Unnamed_1
Caption: agonist, inverse PPARβ agonists or solvent (DMSO) for 1 day and analyzed by RNA-Seq (**Table S2**)

Paper: PMC4537024 (part 2 of 2)
